Paper: PMC6752800
Source: Rummagene, which extracts columns of genes from supplementary tables. Genes are given as human symbols even where the study used another organism, and not in the table's order.

Column: pone.0222506.s007.xlsx-Foglio1-Unnamed_2
Caption: clinical sign and major criteria, both for pathogenic and VUS variants are reported in **S4 Table**  Optimal Sequence Kernel Association Test (SKAT-O) significant results.Significant results of the SKAT-O test by pathogenic (A) and VUS (B) rare variants for major criteria and clinical signs.(XLSX)  Click here for additional data file
Genes (8): ACTA2, COL1A1, COL1A2, COL3A1, FBN1, MYH11, NOTCH1, TGFBR2

Column: pone.0222506.s004.xlsx-Annotation-Unnamed_6
Caption: with several tools (SIFT,Polyphen2, LRT, MutationTaster, MutationAssessor, FATHMM, PROVEAN) all results are shown in **S1 Table**  Additional annotation data.For the subset of pathogenic (including also likely-pathogenic) variants filter based annotation was made using the software annovar. An extensive description of each column and database used can be found at the link: http://annovar.openbioinformatics.org/en/latest/user-guide/filter/.(XLSX)  Click here for additional data file
Genes (6): ACTA2, COL1A1, FBN1, MYH11, TGFBR1, TGFBR2

Column: pone.0222506.s008.xlsx-TABLE_S5-Unnamed_2
Caption: although in this analysis other genes emerged as statistically significant. Results are shown in **S5 Table**  Optimal Sequence Kernel Association Test (SKAT-O) significant results for Ghent positive subjects.Significant results of the SKAT-O test by VUS rare variants for major criteria and clinical signs for the subjects who are positive to Ghent Criteria.(XLSX)  Click here for additional data file
Genes (8): COL1A1, COL1A2, COL3A1, COL5A1, COL5A2, FBN1, NOTCH1, TGFBR2
